Paper: PMC5932609
Gene lists read by software from the paper's tables and supplementary files (Rummagene). Names were converted to human gene symbols, whatever the organism studied; row order is not kept.

Column: supp_gr.229062.117_Supplemental_Tables.xlsx-Supplemental_Table_17-Unnamed_22
Caption: Supplemental Material
Genes (185): ABHD11 ACIN1 ACOT9 ADA ADAM15 AKAP8 AKAP8L AKT1 ALDH7A1 ANKRD13D ANKRD9 ARFGAP1 ARFIP2 ARL16 ARMC10 ASNS ASPSCR1 ATG13 ATXN2L BCAS3 BCAT2 BCLAF1 BRD9 C21orf58 CACFD1 CALM2 CAPN10 CAPN15 CCT2 CDCA7 CERCAM CERS5 CHTF8 CLDN15 COG4 COG7 CPAP CSNK1D D2HGDH DCTD DDX46 DHX30 DHX9 DLX4 DMKN DNAJC25 DOT1L DPCD DPH7 DYRK4 EDRF1 EEF1D EHMT2 EPB41L1 EPS15L1 FAM107B FAM193B FBXO4 FBXO44 FHL2 FHOD3 FKBP10 FLAD1 FNBP4 GINS3 GPS1 GUSB HAPLN3 HDAC7 HEMK2 HEXD HIRIP3 HMGN1 HMMR HNRNPL HYI IDH3A INCENP INTS11 INTS3 IP6K2 IPO9 ISL2 IST1 ISYNA1 ITGB1BP1 ITGB3BP ITSN1 JCAD JKAMP KIF23 KIF9 KTN1 MAP4 MARK3 MATR3 MBNL2 MED24 MFF MOV10 MPV17 MRPL55 MRTFA MTURN MTX2 NAA25 NADSYN1 NCOA1 NCOR2 NDUFB5 NDUFV1 NFIC NME6 NOP58 NR4A1 OBSL1 ORAI2 OSGEP PAQR4 PCSK6 PDLIM7 PDZD11 PHYKPL PIEZO1 PIGQ PLPP1 PMM1 POFUT2 POLR2D PPP2R5E PRPF39 PSMD9 PSME3IP1 RAB11FIP3 RAD51C RBCK1 RBM3 RBM39 RBM4B REV1 RNF34 RPS6KB1 SLC35B1 SLC37A4 SMC1A SNRNP70 SON SORBS1 SPATA20 SREK1 SRRM1 SRRT SRSF11 SRSF6 SRSF7 STYXL1 SUGP2 TAMM41 TBL2 TEPSIN TIAL1 TLCD5 TMEM150A TMEM175 TMEM18 TMEM214 TMEM45A TOP3B TPD52L1 TRA2A TRIT1 TRNAU1AP TSSC4 UBAP1 UBE2G2 WDR11 WDR73 WNK1 YBEY ZFTA ZHX1-C8orf76 ZNF263 ZNF512B ZNF711 ZNHIT1

Column: supp_gr.229062.117_Supplemental_Tables.xlsx-Supplemental_Table_17-Unnamed_23
Caption: Supplemental Material
Genes (207): ABHD11 ACIN1 ACOT9 ADA ADAM15 AK2 AKAP8 AKAP8L AKT1 ALAS1 ALDH7A1 ANKRD13D ANKRD9 AP3M1 ARFGAP1 ARFIP2 ARL16 ARMC10 ASNS ASPSCR1 ATG13 ATXN2L BAHCC1 BCAS3 BCAT2 BCLAF1 BRD9 C21orf58 CACFD1 CALM2 CAPN10 CAPN15 CCT2 CDCA7 CDS2 CERCAM CERS5 CHTF8 CLDN15 COG4 COG7 CPAP CSNK1D D2HGDH DCTD DDX46 DHX30 DHX9 DLX4 DMKN DNAJC19 DNAJC25 DOT1L DPCD DPH7 DYRK4 EDRF1 EEF1D EHMT2 ENC1 EPB41L1 EPS15L1 FAM107B FAM193B FBXO4 FBXO44 FHL2 FHOD3 FKBP10 FLAD1 FNBP4 GINS3 GOLM2 GPS1 GUSB HAPLN3 HDAC7 HEMK2 HEXD HIRIP3 HMGN1 HMMR HNRNPL HYI IDH3A INCENP INTS11 INTS3 IP6K2 IPO9 ISL2 IST1 ISYNA1 ITGB1BP1 ITGB3BP ITSN1 JCAD JKAMP KIF23 KIF9 KTN1 MAP4 MARK3 MATR3 MBNL2 MCL1 MED24 MFF MOV10 MPV17 MRPL55 MRTFA MTURN MTX2 NAA25 NADSYN1 NAP1L4 NCOA1 NCOR2 NDUFB5 NDUFV1 NFIC NME6 NOP58 NR4A1 OBSL1 ORAI2 OSGEP PALM PAPOLA PAQR4 PCSK6 PDLIM7 PDZD11 PHYKPL PIEZO1 PIGQ PLPP1 PMM1 POFUT2 POLR2D PPP2R5E PRPF39 PSMD9 PSME3IP1 RAB11FIP3 RAB9A RAD51C RBCK1 RBM3 RBM39 RBM4B REV1 RNF34 RPS6KB1 SEPTIN10 SKA2 SLC25A16 SLC25A44 SLC35B1 SLC37A4 SLC39A9 SMC1A SNRNP70 SON SORBS1 SPATA20 SREK1 SRRM1 SRRT SRSF11 SRSF6 SRSF7 STARD3NL STYXL1 SUGP2 TAMM41 TBL2 TEPSIN TIAL1 TIMM23 TLCD5 TMEM107 TMEM150A TMEM175 TMEM18 TMEM214 TMEM45A TOP3B TOR2A TPD52L1 TRA2A TRIT1 TRNAU1AP TSSC4 UBAP1 UBE2G2 WDR11 WDR73 WNK1 YBEY ZFTA ZNF195 ZNF263 ZNF512B ZNF711 ZNHIT1

Column: supp_gr.229062.117_Supplemental_Tables.xlsx-Supplemental_Table_18-Unnamed_19
Caption: Supplemental Material
Genes (280): ABHD11 ACIN1 ADAM15 AGAP3 AKAP8 AKAP8L AKT1 ALDH7A1 ANKRD13D ANKRD9 ARFGAP1 ARFIP2 ARL16 ARV1 ASNS ASPSCR1 ATP6V0E2 ATXN2L B4GALT6 BAG6 BBLN BCAT2 BCLAF1 BOD1L1 BRD2 BRD8 BRD9 BSG BTN2A2 C1orf159 C1orf35 C21orf58 C6orf136 CACFD1 CALM2 CAMK2G CAPN10 CARS2 CCNDBP1 CCNL1 CCT2 CCT3 CD81 CDC42SE1 CDCA7 CENPX CERCAM CERS5 CHPF2 CHTF8 CLDN15 CNPY3 COG4 COG7 COPS7B CORO1B CPAP CSNK1D CSNK1E CSNK1G2 CTBP1 D2HGDH DCAF5 DCTD DDX46 DEDD2 DGCR2 DHX9 DIAPH3 DLX4 DNAJC25 DOT1L DPCD DPH7 DTYMK E2F6 ECT2 EDRF1 EEF1B2 EEF1D EEFSEC EHMT2 EIF4A2 ELP5 ELP6 ETFA EZH2 FAAP100 FAM193B FAM221A FBXO44 FHL1 FHOD3 FKBP10 FNBP4 FUBP3 GATD1 GGCT GINS3 GLUL GPS1 GUK1 HAPLN3 HEXD HIRIP3 HMGN1 HMMR HNRNPC HNRNPH1 HNRNPL HPS4 HUWE1 HYI IDH3A INO80E INTS11 INTS3 IP6K2 IPO9 ISL2 IST1 ITSN1 JCAD JKAMP KIF23 KIF9 L3MBTL2 LRR1 LUC7L3 MAP4 MBNL2 MED24 MKI67 MLST8 MOV10 MPV17 MRPL55 MRPS2 MTFR1L MTX2 MYB NAA16 NAA25 NADK NADSYN1 NASP NDEL1 NDUFA3 NDUFAF5 NDUFV1 NIPA2 NME1 NME6 NOM1 NOP56 NOP58 NR4A1 NT5C2 NTAQ1 NUBP2 NUP85 OBSL1 OSGEP OTUD5 PDLIM7 PDZD11 PEX16 PFDN5 PHYKPL PIBF1 PIEZO1 PIGQ PMM1 POFUT2 POLR2D PREPL PRPF39 PSMD6 PSME3IP1 PTRH2 RAB28 RAD51C RAP1A RBM3 RBM39 RCN1 REV1 RNASEK RNF182 RNF34 RNPC3 RNPS1 RPL10 RPS6KB1 RTN3 RWDD3 SALL1 SELENOF SERHL2 SHISAL2B SLC20A2 SLC35B1 SLC37A4 SLC3A2 SMC1A SNRNP70 SON SPATA20 SPG7 SPTAN1 SRCAP SREK1 SREK1IP1 SRRM1 SRRM2 SRRT SRSF11 SRSF2 SRSF3 SRSF4 SRSF6 SRSF7 SSBP4 SSR4 STAU1 STK25 SUGP2 SUPT20H TAMM41 TARBP1 TARBP2 TASP1 TATDN1 TBL2 TCEAL4 TCERG1 TEPSIN THOP1 TIAL1 TIMM17B TLCD5 TLK1 TMEM11 TMEM150A TMEM175 TMEM18 TMEM214 TMEM45A TOP3B TRA2A TRA2B TRMO TRNAU1AP TSSC4 TTC17 TUBA1B TWF1 UBA1 UBAP1 UBAP2 UBE2D2 UBE2G2 UBE2I UROS WAC WDR73 WNK1 YARS1 YIPF1 YKT6 YTHDF1 YWHAE ZDHHC4 ZFTA ZHX1-C8orf76 ZNF263 ZNF302 ZNF512B ZNF711 ZNHIT1

Column: supp_gr.229062.117_Supplemental_Tables.xlsx-Supplemental_Table_18-Unnamed_20
Caption: Supplemental Material
Genes (279): ABHD11 ACIN1 ADAM15 AGAP3 AKAP8 AKAP8L AKT1 ALDH7A1 ANKRD13D ANKRD9 ARFGAP1 ARFIP2 ARL16 ARV1 ASNS ASPSCR1 ATP6V0E2 ATXN2L B4GALT6 BAG6 BAHCC1 BBLN BCAT2 BCLAF1 BOD1L1 BRD2 BRD8 BRD9 BSG BTN2A2 C1orf159 C1orf35 C21orf58 C6orf136 CACFD1 CALM2 CAMK2G CAPN10 CARS2 CCNDBP1 CCNL1 CCT2 CCT3 CD81 CDC42SE1 CDCA7 CERCAM CERS5 CHPF2 CHTF8 CLDN15 CNPY3 COG4 COG7 COPS7B CORO1B CPAP CSNK1D CSNK1E CSNK1G2 CTBP1 D2HGDH DCAF5 DCTD DDX46 DEDD2 DGCR2 DHX9 DIAPH3 DLX4 DNAJC25 DOT1L DPCD DPH7 DTYMK E2F6 ECT2 EDRF1 EEF1B2 EEF1D EEFSEC EHMT2 EIF4A2 ELP5 ELP6 ETFA EZH2 FAAP100 FAM193B FAM221A FBXO44 FHL1 FHOD3 FKBP10 FNBP4 FUBP3 GATD1 GGCT GINS3 GLUL GPS1 GUK1 HAPLN3 HEXD HIRIP3 HMGN1 HMMR HNRNPC HNRNPH1 HNRNPL HPS4 HUWE1 HYI IDH3A INO80E INTS11 INTS3 IP6K2 IPO9 ISL2 IST1 ITSN1 JCAD JKAMP KIF23 KIF9 L3MBTL2 LRR1 LUC7L3 MAP4 MBNL2 MED24 MKI67 MLST8 MOV10 MPV17 MRPL55 MRPS2 MTFR1L MTX2 MYB NAA16 NAA25 NADK NADSYN1 NASP NDEL1 NDUFA3 NDUFAF5 NDUFV1 NIPA2 NME1 NME6 NOM1 NOP56 NOP58 NR4A1 NT5C2 NTAQ1 NUBP2 NUP85 OBSL1 OSGEP OTUD5 PDLIM7 PDZD11 PEX16 PFDN5 PHYKPL PIBF1 PIEZO1 PIGQ PMM1 POFUT2 POLR2D PREPL PRPF39 PSMD6 PSME3IP1 PTRH2 RAB28 RAD51C RAP1A RBM3 RBM39 RCN1 REV1 RNASEK RNF182 RNF34 RNPC3 RNPS1 RPL10 RPS6KB1 RTN3 RWDD3 SALL1 SERHL2 SHISAL2B SLC20A2 SLC35B1 SLC37A4 SLC3A2 SMC1A SNRNP70 SON SPATA20 SPG7 SPTAN1 SRCAP SREK1 SREK1IP1 SRRM1 SRRM2 SRRT SRSF11 SRSF2 SRSF3 SRSF4 SRSF6 SRSF7 SSBP4 SSR4 STAU1 STK25 SUGP2 SUPT20H TAMM41 TARBP1 TARBP2 TASP1 TATDN1 TBL2 TCEAL4 TCERG1 TEPSIN THOP1 TIAL1 TIMM17B TLCD5 TLK1 TMEM11 TMEM150A TMEM175 TMEM18 TMEM214 TMEM45A TOP3B TRA2A TRA2B TRMO TRNAU1AP TSSC4 TTC17 TUBA1B TWF1 UBA1 UBAP1 UBAP2 UBE2D2 UBE2G2 UBE2I UROS WAC WDR45 WDR73 WNK1 YARS1 YIPF1 YKT6 YTHDF1 YWHAE ZDHHC4 ZFTA ZNF263 ZNF302 ZNF512B ZNF711 ZNHIT1
